Source: Rummagene, which extracts columns of genes from supplementary tables. Genes are given as human symbols even where the study used another organism, and not in the table's order.

Genes (428): IKZF1, BACH2, KLF2, HOXC9, HOXB2, LHX3, SOX15, MEF2D, NFATC4, SP5, TBX5, SMAD4, ARID5B, VDR, HOXA9, GRHL2, HOXC8, ZIC1, HSF2, HOXB13, PAX2, CREB5, KLF11, NKX2-3, ZIC2, NR4A1, NFKB1, SOX12, ETV5, ZNF692, GATA3, MITF, TEAD1, ELK3, MYBL1, RUNX3, HOXD11, CEBPB, NFE2L2, ERF, RUNX2, ETS2, TEAD2, PAX3, HLF, ZNF460, NR0B1, SP8, MAFF, MAZ, PAX7, CREM, FOXO3, WT1, TBX15, NKX2-2, MEIS2, TFEB, ELK4, XBP1, FOXD1, NFATC1, PDX1, EGR2, SMAD2, ZFX, PRDM1, TBX4, ZNF219, THRB, SOX2, ATF7, GLI3, IRF1, SIX2, ETV7, ELF4, LHX2, POU1F1, TCF4, IRF6, HOXD9, ZNF143, HOXD8, OTX2, ASCL1, RORA, KLF16, EGR1, IRF2, HOXB4, TCF3, IRF4, FOXJ1, EHF, MAF, ZNF76, SOX4, TWIST1, SOX17, GLI1, PAX5, MNT, JUNB, SOX13, FOXG1, IKZF2, TGIF1, ELF1, SOX18, SOX5, ETV3, NR1D2, ISL2, STAT6, ESRRB, AHR, CRX, TBX3, FOXJ2, LEF1, SP9, MAFA, SALL2, HOXD10, TLX2, ZIC4, HIVEP2, BARHL2, CREB3L2, NFIB, HEY1, CDC5L, HOXC11, HIC1, MYC, NKX2-5, SATB1, TBX1, HOXA4, HOXA3, GLIS2, ZBTB16, ZNF281, NKX2-8, KLF15, BHLHE40, POU2F1, HOXC6, NFIC, ZNF384, EN2, TP73, SIX3, ZNF423, OSR2, ZNF675, PPARG, VAX1, OSR1, GATA4, EBF3, ZNF513, KLF6, DLX3, PPARA, JUND, PPARD, NFYA, FOSL2, KLF10, NR1D1, MSX1, ETV1, NR3C1, MEF2A, ZNF574, ALX4, GLIS3, NR2F1, FOSL1, BACH1, ZBTB7C, FOXA1, NR5A1, HAND2, NR2F6, ZNF524, TBX20, BNC2, POU3F3, TCF21, NHLH2, NFKB2, MYB, NFIL3, SOX11, HES6, EOMES, NFIX, HES5, RFX2, HOXD12, NR2C2, MYF6, KLF4, ETV4, FOXB1, MAFK, ISL1, PROX1, NKX2-4, E2F8, FOXC1, TRPS1, SP1, SOX21, SREBF2, NR6A1, MEOX2, STAT5A, FOXO1, PBX1, HSF1, ESRRG, FOXK2, HOXA2, TBX18, TFAP2B, HOXA10, HOXC4, KLF9, HOXA6, ISX, SP3, MSC, TEAD3, RXRA, MAX, NKX6-1, ZEB1, E2F7, HNF1A, GATA5, MXI1, GATA6, ZNF148, LMX1B, DLX4, RFX1, SOX10, ALX1, SHOX2, TAL1, ATF3, KLF3, STAT3, CREB1, ELF2, NR4A2, FOXF2, NR2C1, TFAP2A, GABPA, NR2F2, FOXL1, IRF7, MYOG, KLF13, ATF4, SPI1, TFEC, GFI1, STAT1, PRRX2, ZNF652, NEUROD1, SP2, RARG, SNAI1, RBPJ, ARNT2, DMRTA1, SMAD1, TCF7L1, FOXP1, VAX2, E2F6, NFE2L1, FOXA3, CEBPD, CREB3L1, BCL6, IRX4, HOXA5, MZF1, MYOD1, E2F3, IRX5, CREB3, FOXI1, FIGLA, PRRX1, ESR1, ZIC3, RORC, HOXA13, NKX3-1, INSM1, YBX1, RELA, SREBF1, BHLHE41, HNF1B, PKNOX2, JDP2, SOX9, BARX2, UNCX, FOXJ3, EN1, LHX5, MEF2C, NKX2-6, TCF12, DMRTA2, NANOG, HMBOX1, RUNX1, YY1, MYCN, POU3F1, ZBTB7B, HIF1A, DEAF1, ZIC5, NFIA, TCF7L2, ETV6, GATA2, CDX2, E2F1, FEV, PITX2, SMAD3, EVX1, RREB1, NR1H4, ARID3A, LMX1A, EGR3, ELF3, JUN, FOXD3, DLX2, SOX6, BHLHE22, POU4F2, DBP, ETS1, ZNF217, POU6F1, TEAD4, SOX7, HBP1, NFATC3, MEIS3, SOX1, FOS, NEUROG2, KLF7, DLX1, CUX2, TEF, KLF12, PBX3, HOXB8, PKNOX1, GLI2, RARB, NFAT5, TBX2, HOXC10, PAX9, ZBTB7A, TFAP4, PAX6, FOXP2, TFCP2L1, PITX3, HNF4G, KLF5, EBF1, THRA, EGR4, ARX, ZFP42, POU2F2, MAFB, PHOX2B, FLI1, POU3F2, ERG, RORB, NFATC2, ZNF628, SRF, RFX3, NKX6-3, VEZF1, MSX2, CEBPG, ATF1, NR2E3, FOXK1, PITX1, GLIS1, NHLH1, ZNF85, HES1, SIX1, MEIS1, RARA, SOX8, PHOX2A, SNAI2, IRF8, FOXA2
Column: 41698_2025_1226_MOESM2_ESM.xlsx-Supplementary_Data_6-Gene; 41698_2025_1226_MOESM2_ESM.xlsx-Supplementary_Data_7-Gene

Paper: PMC12819515
